Gene lists read by software from the paper's tables and supplementary files (Rummagene). Names were converted to human gene symbols, whatever the organism studied; row order is not kept.

Genes (11): DKC1, PUS10, PUS3, PUS7, PUS7L, RPUSD1, RPUSD2, RPUSD3, RPUSD4, TRUB1, TRUB2
Column: genes-08-00301.nxml--Gene_Name

Paper: PMC5704214
